Paper: PMC7447789
Gene lists read by software from the paper's tables and supplementary files (Rummagene). Names were converted to human gene symbols, whatever the organism studied; row order is not kept.

Column: 41598_2020_Article_70824.nxml--Symbol
Caption: Zfp**1**  Zfp148 binding sites used to construct a position weight matrix (PMW) modelTCRBPtcraLCKMMP3Col1a1Col1a2PDGFRAODC1CDKN1ASTAT1GASCXCL5ENO3Adx1
Genes (9): CDKN1A, CXCL5, ENO3, LCK, MMP3, ODC1, PDGFRA, STAT1, TRB
